Gene lists read by software from the paper's tables and supplementary files (Rummagene). Names were converted to human gene symbols, whatever the organism studied; row order is not kept.

Genes (5): AXL, ERBB2, ESR1, GAB1, NRP2
Column: medi-104-e42975.nxml-Table_1-Gene

Paper: PMC12262991
